Paper: PMC11078663
Source: Rummagene, which extracts columns of genes from supplementary tables. Genes are given as human symbols even where the study used another organism, and not in the table's order.

Column: cjh-45-03-242.nxml-表3-细胞因子; cjh-45-03-242.nxml-表4-细胞因子; cjh-45-03-242.nxml-表5-细胞因子
Genes (13): CXCL11, IL17A, CXCL9, CX3CL1, CXCL13, IL10, TNFSF13B, CCL11, CCL21, IL6, CCL17, CCL23, CCL19
